Paper: PMC5564525
Source: Rummagene, which extracts columns of genes from supplementary tables. Genes are given as human symbols even where the study used another organism, and not in the table's order.

Column: oncotarget-08-46818-s002.docx-0-Name
Caption: there are six identifiable PBX1 gene mutations in GC tissues in the COSMIC database (**Supplementary Table 4**)
Genes (6): NRG2, PBX1, HOXB9, MMP9, VEGFA, GAPDH
